Paper: PMC7432573
Gene lists read by software from the paper's tables and supplementary files (Rummagene). Names were converted to human gene symbols, whatever the organism studied; row order is not kept.

Column: JCSM-11-887-s006.xlsx-DMPs_with_age-Annotated_gene_s
Caption: (DMPs), corresponding to 180 Differentially Methylated Regions (DMRs) at FDR < 0.005 (Figure 6A, **Data S6**)  Data S6. Additional file 6. Summary of differentially methylated positions and regions with age. Effect size = methylation change per year of age or between men and women. Each CpG was annotated to one or more genes using the annotation file from Zhou et al.28  Click here for additional data file
Genes (1104): USHBP1, NPC1L1, MCHR1, ZNF423, GBGT1, CABP4, KCNMB3, GHDC, ADGRA1, SNX2, CD37, FDXR, MGAT4A, SGCA, KCNC4, LPXN, RYR1, TAFA4, GPR37, GPCPD1, CCN4, F13A1, TNS4, ESRP2, KCNC2, KLK11, PACSIN1, AMPD1, TREM2, CHID1, PHYHD1, CD47, HIPK3, UCP3, SLAMF9, MORF4L1, FBLIM1, RXFP4, ZNF792, PLEKHB1, CD200, CHST6, LMTK1, SLC52A3, TREML2, RPE65, TMEM61, ADCY3, CCNF, RUNX3, MYOZ3, MUC17, DES, RHPN2, FHL2, RUFY3, PUM2, FXYD3, CLPS, ARPP21, SPATA25, FNDC5, AOC1, EIF3M, IGSF21, PHLDB3, FSTL1, SUSD2, ARL11, C1orf54, AURKB, OTOR, IL21R, HGFAC, VNN1, NR4A1, LIMS1, ABRA, MYBPC1, AP1S1, SLC9A2, EMP2, ESPNL, BRDT, AANAT, LGALS3BP, SCARF1, CNTFR, MYOZ1, FANCC, TPRG1, SLC39A14, CYP4X1, CFTR, ADGRG7, EMC4, TINCR, MALL, TMEM184A, KCNJ4, NODAL, PTGER1, IGFBP6, SYNE3, GPR153, ADAMTS8, SYNPO2L, SCRN2, MIOX, DGKQ, POLR3D, RTEL1, SCN4B, CHTOP, CTRB1, EDARADD, SFTA2, TGM5, DSC3, NUDT14, IFI27, AQP4, CCL21, HCLS1, EEF1A2, GSTP1, SCUBE1, AGPAT2, IFFO1, DCD, CAMKK1, UCN, CDH13, H3C10, C2CD2, CMBL, MYBPC3, ABCB4, TRERF1, IL36R, TM4SF4, OTOS, H3-3A, LDB1, SFT2D3, STAT6, TEX44, VSTM4, SLC16A13, PLEKHS1, LAG3, DSE, TICAM1, ABCC10, FAM124B, IL18BP, CREBBP, RHCG, MAPK15, VPREB3, SCGN, TREML1, GDPD3, CAPN2, TBX4, MKNK1, FBRS, CCL18, CEP170, FGF23, ANGPT4, ZNF875, H4C4, ASB16, PARD6G, ADORA1, GPR55, TBC1D10B, MME, RILP, FRK, DDO, CSF2RB, ASB5, COMP, FOXI1, MAPK4, H4C13, SUMO3, ADPRHL1, PGBD5, RASIP1, RGS17, ELP5, KRTAP1-1, ASAP1, JDP2, SNAP23, SLC28A1, PPP1R16A, CBFA2T3, TMEM182, MB, MIXL1, MYBL2, SPOCD1, PIP5KL1, TYROBP, CFAP91, PIGR, CTU1, PDZD2, FOXB1, ZSCAN12, LYSMD2, GRB10, VXN, MAP4K2, USP10, OSM, SLC47A2, CHRNE, TTPAL, ATP2A2, LCE1B, AKAP6, ORM2, EGF, NFIX, SETD9, AEBP1, CYB561D1, SNX8, DCHS1, AQP2, KANK1, FBP2, DAND5, KRT76, TMEM88, GPD1, PAXX, CAMK2A, PAM, LYSMD4, LDHD, MADD, RYBP, S100A9, ALX4, CLXN, PLPP3, ATP10A, HMOX1, IGFN1, UNKL, TGM3, RAB11FIP4, PRDM14, HK1, ESRRB, NR5A1, SLC25A18, CTNNA3, BTBD2, UCK1, TJAP1, LIF, RAPSN, APOA4, GSS, PKDREJ, ARNT, PRIMA1, CRACR2A, CYBC1, UBE2Q1, OAS1, VGF, VWF, MTPAP, TCIRG1, IL1A, UNC5B, KMO, WNT8B, LOXHD1, ITGA2B, CCDC62, S100A4, TMEM156, PITX2, INSM2, RGSL1, HHIPL1, HOXA2, RASSF6, TMEM102, ADAM11, TP53I11, UTS2, SLC16A8, FYB1, GJC1, AIPL1, MYBPH, GCK, TCAP, BBOX1, CCM2L, TPM3, LGI1, AQP5, KLHL35, UNC45B, TLE5, IGDCC3, LTBR, DYNLT5, DKK3, ITGB7, H4C9, NFATC1, NKX3-1, ARAP3, ALPK2, NOS1, AQP12A, CDKN1C, MYLK3, EMCN, CHI3L1, PLD1, HHATL, DCLK1, SLC25A39, SLC7A2, ACAP3, TNNI1, CDH5, STING1, SLC4A11, C1QL1, VSIG2, AK4, CAB39L, RANBP3L, SPOCK2, TDRD1, AFF4, ADGRE3, ARSB, S1PR4, SLC22A11, SOX17, SPINK4, OTOF, ACOX2, BTBD3, TTC23, CASQ1, GPR160, TTN, SMPD3, MYLK2, SCT, MYOM1, NR1H3, GNAI2, SCN4A, SYNDIG1, IGLL1, PDGFRB, ADCY10, TRIM69, ZNF532, RETREG1, TTLL11, ACTL6B, TLE6, ATP8A2, HRAS, VRTN, SLC2A11, CYP2W1, GLRX2, SLC46A2, EXOC3L1, DLX5, FFAR2, SH3BP5, RASD2, CHST13, HSPA2, SH3BP2, LIMS2, ELP6, NEUROG3, GLYAT, KLHL6, C12orf43, TCF15, MUC5B, ATG7, MATN2, BTBD8, VNN2, ADGRG1, KLHL3, FAM13A, S100A8, KCNA3, ADAMTS14, CHRNG, PPP1R16B, BTNL9, IPO5, SLC10A4, C7, NRG2, ITGBL1, PODXL, GRIA2, TMPRSS3, PIP5K1B, ALOX5AP, AVP, PDPK1, CTSK, NUP210, TLR4, MAPK8, PTCH2, RMND5B, ITPRIP, SPDEF, ENG, CD300LG, JSRP1, DUSP10, P2RY2, TECTA, DNMT3A, MRPS15, FOXG1, DLEC1, TMEM52B, UNC5D, RASGRP3, TNFSF13B, CHRNA10, MAEL, RPL28, INSR, CETN1, ACSM5, CPNE9, SLC16A3, F2, GNLY, IL20RB, INHBC, HENMT1, NTNG2, KCNS1, USE1, EXOC6, NDST4, MFNG, MYO1C, KCNE4, TCEA2, FAM107B, DMRT3, IL20, GFRA3, SRGN, PAQR7, PDCD1, SLC6A13, TOB1, GJC2, ADIG, GPR157, TG, SLC5A10, FIGNL1, CSNK1G2, P2RX3, AHCY, XIRP1, PRMT8, NHERF2, CX3CR1, KLHDC7A, CSNK1E, CDK18, C3orf22, ZHX3, GARIN1B, SACS, TCF20, LONRF2, SYN2, STAB1, LACRT, GPA33, NOTCH4, UCN3, CLEC10A, FGD2, MAG, ZAR1, NAV1, MYH6, PTPN12, MYOZ2, NEUROG1, PLA2G15, SLC2A13, STMN3, DDR2, OPRM1, VAMP8, LAPTM5, TRDMT1, FZD9, EVI5, A2M, ADTRP, CLEC14A, CD34, SPATA18, MPIG6B, SMAP1, TGFBR3, CDK6, RSPH9, RNF2, P2RX1, IKBKE, DNAAF4, GPX3, ZFP41, TNFRSF10C, RAMP1, H3C12, ILDR1, RASSF5, KRT75, CASP8, SERPINB9, CAPN12, COL13A1, ERAP1, LHX3, SEPTIN9, EHF, ST6GALNAC6, PSEN2, SLC18A1, CBX7, AK5, PSTPIP1, TDRD5, PIP, SEC14L3, SLC5A7, LMAN1L, KRTCAP3, BCL2, TRIM54, CFAP44, NLGN2, TNK1, HHIPL2, CHGB, CYB5R1, CLIC1, HTR3C, COLGALT2, TNFRSF19, ADGRF5, PBX4, PITPNA, ENPP6, SHISA4, FGF6, LCK, CSDC2, AGAP1, SLC23A1, EML1, PIK3CG, VPS37B, IRX5, PER3, KLHDC1, SH2B2, ECEL1, PLCL1, HOPX, TRAF3, LZTS3, GPRC5A, LTF, CEMIP, SPINK5, PDCD1LG2, C6orf15, NEK3, GP9, USP54, ART1, SST, FOXO3, ADRA2B, CCNP, UPK2, TAL2, RBM24, LCP2, PIK3C2B, CA4, SPARCL1, MAS1L, SLC36A2, COL3A1, AATF, ACSS2, METTL9, H4C6, RIPPLY3, ASPHD2, CALB1, WFIKKN1, ZG16B, LRRC39, ZFYVE16, SEMA3B, MUC1, IL25, PRSS12, RPS6KB2, ADAMTS13, FOXE3, PRKCG, SGPP2, INHBE, CLK3, SUOX, PTEN, IL32, CCDC88B, ZFP36, KMT2D, POMGNT1, C3, CD160, HTR3B, MYO1A, LYL1, JADE2, SRARP, DDAH2, SLC25A33, TMEM59L, HPD, SURF6, APOE, L3MBTL4, MMRN2, EGFL7, CIMIP4, FBLN1, CTNNBIP1, TMEM106A, GALNT1, CASZ1, HPN, DDX56, VGLL2, CLCN1, DHX58, CXCL16, LRRC32, ICAM3, IZUMO1, FGF14, GPC5, PNISR, CAB39, KIF17, TRAF5, PPARGC1B, ADCY5, HTR3D, MIA2, SARDH, CGRRF1, FRMD4A, ABRAXAS2, HSPB3, SLPI, B4GALT6, HSPA12B, YWHAZ, MYO18A, DDC, ZNF488, LRP3, SGCD, WT1, S100A2, CMTM4, CYFIP1, TMEM229B, PLAT, IL23A, MLXIP, BEST3, HDAC1, KLF14, PDE4D, ANKRD2, VPS18, PRKAG3, TTC38, ARSG, ARG1, FGF8, CMTM2, EDN3, XAF1, ZNF135, P4HA2, CPA4, PHYHIP, SPC25, ZPBP, CEBPG, PIK3R5, TMC2, FCN3, FCMR, OTUD4, MTURN, PARVG, ICAM2, SP6, ROR1, NDST1, GRM8, ARIH2, TSPAN8, FERMT3, HAS1, HSPB8, CDH4, FOXO1, RNASE1, SERPINB12, ESR2, MYL5, SRRM3, PLEK, FOSL1, ZNF530, PCGF6, GMFG, RGS14, ATP5F1D, ID4, GPBAR1, OSBPL5, FAR2, GDPD5, MYL7, SLC35E4, IRAG2, FGFR3, MET, MACF1, DSCAML1, TP53AIP1, TRAK1, ATG12, GATA5, CDH16, GRIK4, SLC19A1, SOFU1, IL15RA, PLPP7, ACOT11, ETS2, RIOK3, POLR3A, FES, ADA, BPIFB3, RIMS3, TSPYL5, ITGA6, CILP, ATP2B2, CASP6, SLC8A2, GPD1L, MCM5, KCNQ1, NPTX2, TNF, POLD1, SGCG, PLA2G4C, LCN15, NINJ1, DRC1, CD9, ANXA9, ONECUT2, EFS, F2RL3, SHANK1, GSDMC, KAT6B, ERO1A, MYOC, NR2E3, SH3TC1, TNNC2, ATXN3, TENT5B, HHAT, PNMT, MAP3K14, PKP3, DTX1, ACTN3, CFLAR, TBX20, AQP10, GDF3, PHF2, RHOF, ZBTB16, FBLN2, SLC22A8, SH2D3C, CD79B, CRB1, CYP46A1, BDH2, PDZK1, APOLD1, IL12RB2, SIT1, MFSD6L, CRMP1, CAP2, SH2B3, SNX9, EGLN1, PROZ, TRIM63, SMAD1, SPTB, SCOC, ZNF710, PLCG2, PREPL, EMP3, ARHGEF15, GJA5, ATP5MC3, F10, VDAC1, CD93, SECTM1, TRDN, CASP10, PROCA1, CDH22, EFR3A, GALNT14, DUSP7, CADM1, F2RL1, EDN2, PRND, ARFGEF3, ZNF536, CARD10, TOR4A, NPR3, HIVEP2, DLX4, PLEKHA4, RNF217, TNFRSF8, MYOM2, ADRA2C, CACNG4, MYO18B, DPP8, KRT79, KCNQ4, DYSF, MYL3, CALCOCO2, ZBTB18, LST1, FAM110A, ST6GALNAC1, CHRDL2, TNFSF15, CLK2, RPL3L, ART3, GAS2, IL1B, RGR, C3orf18, GRIP1, PRLH, XKR6, APOD, FGF1, DISP2, PRKCB, ZNF683, HTRA4, MEAF6, SPMIP8, NENF, KLK12, RSPH6A, CCNA1, CDKL2, ELMO3, THOC7, PTGIS, SLC25A17, SCNN1D, JAK1, GPR132, CRISPLD2, NIT1, GK2, CEP68, CEL, OTULINL, CETP, MAP3K5, FRMD1, NEUROD6, SLN, PRSS50, DEGS2, DMKN, SEMA4D, AGMAT, GDPD4, MAPK12, ARHGDIB, TCF7L2, LRRC75A, MYOG, WNT11, CXCL6, LCN2, WFIKKN2, DPYS, TOGARAM2, GSX1, KLF1, NCBP3, RGS20, ANXA4, RORC, PCMTD1, PDLIM1, DHX38, CDH3, WFDC5, DAPK3, NRAP, GAL3ST1, ADCY7, NFIC, CYP4B1, FAM78A, ZFP2, GLS2, PLSCR4, BFSP1, PKP2, UBL4B, ENTPD2, COL6A1, ADSS1, NHLRC1, SYNJ2, GPR137, TMEM268, MYF5, FAM180A, HAPLN3, HRH3, EPO, CCIN, CLDN5, BATF, PITPNM2, PPP4C, AVIL, SOCS2, PIPOX, KLHL21, CXCR2, SPNS3, SPON2, GATA4, DCAF12, TXNDC15, JRK, RAB37, CKM, SNN, MYH7, KRTAP19-3, SFXN4, CD38, MFSD6, BICRAL, MC2R, MPP7, TNS3, MCPH1, NOD2, SYNPO, IL27, ITGAX, CDCP1, TMEM119, PLEKHF1, GDF2, ITGB3, GLP2R, MYL2, ITIH3, MLPH, RHBDD1, GUCY2D, SCUBE3, HSPB9, RCAN2, ANK1, RETNLB, DNAJB14, CACNA1C, NUP107, IMPACT, TTI1, LCTL, GABRR2, CACNG6, PDK2, WIPF1, SULT2B1, CREB5, PTGER3, SSUH2, EVL, PODN, TRPM2, BTNL8, STC2, CAVIN3, PYCR1, PNPLA3, GNB3, ECRG4, ZNF438, CCL26, DAB2IP, CACNA1S, SFRP1, TCP11, ZFAND1, ASB10, ATP2A1, SLC12A6, MBP, CABP2, SLMAP, PPP5C, SLC17A8, ASB4, ANKMY1, KRT80, FLT4, LRRC25

Column: JCSM-11-887-s004.xlsx-Muscle_clock_CpGs_annotation-Annotated_Gene
Caption: automatically selected 200 CpGs; with increasing age, 109 were hypomethylated and 91 hypermethylated ( **Data S4**)  Data S4. Additional file 4. Detailed information on the 200 CpGs automatically selected by the elastic net model.Coefficient = coefficient in the elastic net model. Each CpG was annotated to one or more genes using the annotation file from Zhou et al.28 to which we added annotation to long‐range interaction promoters using chromatin states in male skeletal muscle from the Roadmap Epigenomics Project and GeneHancer information from the Genome Browser (hg38)  Click here for additional data file
Genes (123): MAP3K5, FARP2, PBX4, ARHGEF4, S100A2, RAB21, NT5C2, PAM, GPR83, NEUROG1, CACNG6, G2E3, PIPOX, HERC4, ST14, KLF14, HTR1B, ZIK1, C1QA, PF4V1, MC2R, PRSS27, YWHAZ, CEL, SLC5A10, MLXIP, AP1S1, C19orf44, RIPPLY3, GRK2, JADE2, NEK3, GRIA2, THBD, KRTAP19-3, LRP3, DLX5, SPC25, PER3, UBLCP1, ZNF530, SIT1, HIVEP3, PIK3C2B, ADAM10, FCHSD2, ADRA1A, MMP2, SEMA4D, SFXN4, H3C12, MACF1, GNLY, VRTN, CYBC1, FSHR, PRSS50, LDHD, ZNF304, BTBD2, CILP, CD160, C4orf36, PDZK1, NDST1, C12orf43, TSPO, INSM2, SNX9, RUFY3, FBXW8, PTK2, LHX3, OSBPL5, GSTP1, IL1R1, CHGB, SLPI, NXNL2, FZD9, EMC4, SLC9A2, ADSS1, SCGN, EEF1A2, ZKSCAN1, C1orf54, EDC3, MANF, LAG3, IL18BP, HMGCL, TRPM5, PLEKHS1, BTNL9, USP10, MRPS15, TNNI1, ZAR1, FFAR2, SLC22A11, CHST13, PARD6G, NHLRC1, DSTYK, WDFY2, ZHX3, SLC25A39, SH3BP5, CMTM2, CNTN4, CLCN1, ANKRD2, ABCB4, RNPEP, TIGIT, GAS2, CARD10, PIGH, NPFFR2, PAQR7, FOXE3, ZFP41
